Paper: PMC9624228
Source: Rummagene, which extracts columns of genes from supplementary tables. Genes are given as human symbols even where the study used another organism, and not in the table's order.

Column: Table2.XLSX-circRNA-gene_pairs-Unnamed_12
Caption: Click here for additional data file
Genes (1713): METTL9, CNTROB, HOOK3, ADGRL4, GMPR, USP47, CEPT1, ACSS3, AASS, ATAD2B, SPIN1, FUCA2, TNFRSF19, LRRC36, CHD1L, MKLN1, DYNC1H1, AMOT, RAD51C, ACSL5, KDM3A, ARSG, CABLES1, MTCL1, KIAA0753, TAF2, XK, RIC3, TNPO1, NAB1, ANO6, LMBR1, NARS2, DCAF7, LMAN2, DCLRE1C, VASH1, KMT2C, NUP88, OGFOD1, KIF3A, TTC7B, PLOD2, ARHGEF7, GCFC2, EIF2AK4, KANSL1, ALPK2, HECW2, MTHFD1, KCNMB4, ARFGEF1, ARGLU1, MAPKAPK5, CREBL2, CCDC150, PRKAR1B, KIF1B, SLC71A1, TMEM62, RPS6KA1, DPP8, SUGT1, TMLHE, WASF3, RSRC2, GTF2E2, SCAPER, ADGRF5, MLLT3, F8, PECR, NSUN2, INPP4B, CDK5RAP1, HEATR4, SYNCRIP, BRD10, GRK4, SOS1, RASA1, INTS8, MMP16, SLC35B3, SLC30A7, GMDS, N4BP2, FSD2, KIAA0232, TBC1D5, SLC15A4, FER, NCOR1, TMEM64, DSCC1, YIPF5, F13A1, HACE1, MYO18B, NUMBL, AK2, IL33, HADH, SCRN3, WDR59, EEIG2, DOCK5, SF3B1, PHYHD1, HAUS6, RAB27B, AKAP13, LCORL, YWHAB, DNAH11, RBM33, EDEM1, WDR17, CSNK1D, ADCY9, MAPKAP1, NID2, SNX27, PPARGC1B, MEF2A, USP53, NEB, C1S, DENND4A, DZIP3, SPIDR, SGCE, POC1B, MYO9A, PHF20, UBP1, DLC1, FAM8A1, POP4, ANGEL2, GPSM2, VPS35, LRRCC1, EXOC6, SLC10A6, IDE, PIAS1, SLC38A6, ATG2B, MVB12B, SPTLC1, RNF111, SRPRB, NEDD4, CSE1L, PRKCQ, SEMA3C, EXT2, NF2, SCAF11, MSH4, TBC1D15, GFRA2, VAPA, CFDP1, MCMBP, L2HGDH, ENOPH1, NMD3, DHX8, LRP6, COQ2, XYLT1, PGM5, FNIP1, NAA35, ABCA1, TMEM50B, ZYG11B, INVS, CLEC16A, SAMTOR, CEP290, CAST, PRRC1, RIMS2, LNX1, NSMAF, G3BP1, DECR1, EPB41L2, CYFIP1, GLUD1, PRKACB, DSTYK, CSPP1, VPS54, FCHO2, AGL, PDK1, SENP6, SAMD4A, PCNX1, BTBD9, ZFYVE9, ZCCHC24, UTRN, SIK3, ICA1, RICTOR, KDM4C, UNC45B, PLEKHA2, CREM, GPR137B, WDR37, PPP1R21, CNOT6, HMGCLL1, LPGAT1, MAPK9, NFIX, TP63, SPATA6, PTPN9, TRIT1, AKAP10, CAMSAP2, PLEKHA8, TRIM33, PRIM2, TSPAN15, FOCAD, SRPK2, SIPA1L2, ACAP2, DYNC2H1, MYO9B, DCUN1D4, DCAF10, PUM1, PRDM2, RPRD1B, POLH, VPS13A, RIC1, MAPK1, NPTN, CDK8, GRIP2, SUPT3H, NOSTRIN, EGFLAM, CLNK, RTN4, VWA8, TERF1, ARHGAP26, NRF1, UBE3D, SLC9A2, LVRN, PPA2, SLC9A8, SNX14, SLC67A2, JADE1, ST7L, PRKDC, SLC49A4, CREBBP, DDR2, EXOC5, TACSTD2, SEC24A, PDXDC1, BMPR1A, TMEM135, ACAT1, SMAD5, NR2C1, WWOX, PLCD4, RLF, SLC4A4, INTS6L, BRD7, NCOA6, ZRSR2, ZBTB40, NOTCH2, CCDC171, VRK1, AFF1, PRMT2, XPO4, EIF2A, STXBP4, METAP1, TBC1D12, SLC25A17, FAM171A1, GOLM2, MYBL1, DCUN1D1, TAF9B, STK38L, PPHLN1, ZMYM4, NFATC3, UBN2, PRPSAP1, PDE4DIP, XPO6, IFFO1, C19orf47, OSBPL11, PRKN, KIF27, CLASP1, EXTL3, GOLGA4, TASOR2, RANBP17, TRIM3, NOS1, PPP2R3A, NUP153, RNF169, PTBP1, CUL5, PI4KB, STXBP3, KMT2E, ANXA4, PTPN21, BRAF, CDC42BPB, GINM1, CPED1, PGGT1B, HNRNPR, DYNC1LI2, FARSB, TCP1, COL14A1, ADAM9, WASHC4, ZNF84, RYR1, SYT9, DGKH, LMTK2, ACACB, SPPL2A, NCKAP1, CPAP, GUF1, ATP6V0A2, DOCK7, GTF2I, ATP13A3, LSM14A, YIPF4, USP25, EIF4G3, LRRK2, ABCC1, NDST1, CEP128, CACUL1, PDE1A, HEATR5A, HTT, ODAD2, CCNI, TPM1, UBR2, KLHL27, ARIH1, WDR44, PHTF2, ASB2, UBAP2, PTPRA, SUMF1, ZNF862, SPTB, GBF1, PLA2R1, KDM1B, MAPK14, MDN1, UBE2G2, BTAF1, CEP70, SAV1, DNMT3A, FOXK2, DIS3L2, MIPOL1, PRDM11, BAZ2B, KLHL24, SLC43A2, KIF13B, EFCAB7, RFTN1, CHD6, RNGTT, LIN52, PML, ARID2, SCRN1, RTCA, VPS13D, PITPNB, ARPP21, TOM1L1, HERC4, COLGALT2, DDX10, AMFR, PHACTR4, PTPN13, TYW5, ARHGAP12, SPG21, AUH, CEP57L1, PJA2, CCDC50, SYNE1, ATAD1, FRMD3, TLK1, SNAP47, NUP35, ARHGEF9, SON, EEA1, ODR4, ARHGEF6, STAT1, IVNS1ABP, TASOR, ATF6, SLC38A9, ENG, SNX25, ITGAV, OTUD3, BEST3, PRMT3, SUCLG2, OPA1, SIL1, UBE2J1, AGO2, HADHA, PHF3, GNAQ, BRMS1L, DNMBP, RILPL1, MARK3, PHC3, EIF5, AGA, TOGARAM1, SPATA7, TRPM4, KPNA6, PATJ, SCUBE2, COG6, ERI3, MAP3K2, MME, HERC2, ARHGAP10, GLO1, NFIB, COG5, MON2, MCU, CEP83, MAP2K4, SGCB, FRYL, CROT, EMSY, CCDC149, BLTP3A, NEDD4L, TK2, ANKRD12, RPS6KA3, FLT1, GPR107, FNBP1, PSPC1, ARMC10, TRAPPC8, HAPSTR1, INPP5A, ZNF638, AKT3, ZEB1, SMARCC1, USP34, LRCH2, KIN, CCDC18, PIAS2, PSD3, SACM1L, GYS1, ITGAL, EPB41L5, MID2, MEGF8, SBNO1, OSMR, PDSS1, NEK7, ACO1, ECPAS, GAPVD1, DNAAF9, CHD7, UAP1, SLC38A1, RAP1B, ARF4, DHTKD1, PARG, GPCPD1, LIMS1, DIAPH2, SGCD, TMTC1, GAK, SLC4A1AP, ZNF461, GREB1L, NBEA, UBA6, FIG4, MTDH, MOB1B, CTDSPL2, NUP214, HBP1, APLF, SAE1, MGAT5, DOCK6, SLC20A2, CWC22, FBXW8, PDZD8, SCMH1, IFNAR1, ADAM10, ITGA4, TTC17, OTUD6B, IDH2, USP45, EFR3A, SLC9A6, FBXW4, UGP2, TRIP12, TEC, EPB41, ZC3H13, KIAA1328, DISP1, DZIP1L, PPIL4, INTS12, TFB1M, AP4E1, EYA1, ESCO1, HOMER2, PSMD1, GNB1, PROX1, SATB1, PRDM4, HOMER1, RALGPS2, PRKAA1, EXOSC8, KANSL1L, ARHGAP6, PHF8, TTC13, DIP2A, APAF1, DPY19L4, RBM6, ABHD2, MAP3K7, EEF2K, JCHAIN, SLMAP, CECR2, SFMBT1, ZFC3H1, ZNF704, LMBRD1, DBF4, CNOT2, KCTD3, SMC4, FANCC, WAPL, ARL13B, ATP2C1, PRELID3A, KAT6B, MIB1, CCDC102A, FYCO1, TMOD2, MIGA1, SETD7, MYPN, ALKBH8, ARID1A, CHEK2, FBXO47, PLA2G7, GFM1, WWC2, HECTD1, STAG1, AAGAB, SOAT1, SNRK, FGGY, PPEF2, VPS72, MAP9, CD200, LANCL1, TMEM236, VPS8, TARBP2, LAMA2, MED30, CCDC88A, UBE2Z, SLC36A4, RNF38, TMEM67, KDM3B, EIF4E, CCNK, ELF1, BICC1, RBMS3, CENPC, PPP3CC, DOP1B, TMEM116, LDB3, FBXO42, TPP2, GALC, ATF2, ACAD11, NDRG3, TMEM38B, KTN1, ZCCHC8, MET, MTHFD2L, LMBRD2, FAM135A, RFX3, HIPK3, BDP1, ZNF143, RRAGB, SOS2, BRWD3, TMTC2, ADAP2, NCOA2, RPS6KC1, PAFAH2, MTR, SLK, COA8, TET1, RSF1, RRAS2, CFAP70, SLC25A26, ARID4A, PRDM5, SPATS2L, MPHOSPH9, ACSL3, GPAM, OSGIN2, ANKRD13C, DIP2C, PRELID2, ASB7, CEP44, DOCK10, AFTPH, DHRS3, BRF1, ASH1L, NDUFAF6, SEMA3F, PKNOX2, DCAF6, ATP10D, GIGYF2, DNAJC13, LIG3, CDC42BPA, PARD3B, HADHB, PHTF1, DDHD1, PPFIA1, PHLDB2, CEP120, ZNF644, DOCK4, CCDC6, TJP1, VPS13B, SMG1, TSPAN13, HIPK2, PMPCB, CAB39, COPB1, GTF2E1, NOAZFP, SMG6, DPYSL3, ZNF532, FAM185A, DENND11, APOOL, APPBP2, NHLRC3, SNX13, ASAP1, CAPN3, TNKS2, NEK1, DOCK11, KLHL5, CEP20, TDRD3, TCF4, APLP2, STK3, PFKFB1, ASAP2, OSBPL8, ERCC6L2, PMS1, NUP205, TTC21B, MTFMT, RBM5, PPFIBP2, PARP11, SOBP, PSMA6, TRMT13, SLC18B1, RHOT1, FHIP2A, ZNF326, BMS1, LRCH3, ATP9B, ELF2, TMEM131L, QKI, ZNF608, ASH2L, MYL6, PDZD2, EML1, NF1, MSRB3, FYN, SBF2, ENPP1, MLIP, HSDL2, RABGAP1L, TMEM245, HMCN2, RARB, PITPNM2, ERO1A, SHPRH, LRRC40, EPC1, STT3B, RUNX1T1, RASGEF1B, MTMR3, RAPGEF2, PID1, PPARA, MEF2C, BLTP1, SMARCA5, SLAIN2, HEBP1, GTF2F2, MINDY3, PEAK1, ZFAND1, PDS5B, ARHGAP31, FBXO11, FAM114A2, THBS4, RASGRP3, PDS5A, KIDINS220, PLCL1, PSEN1, ITSN2, SESTD1, BANP, GLS, TFDP2, AMPD1, MAPKBP1, TGS1, TBC1D31, PLS3, CCSER2, ZCCHC4, SLC12A2, VSTM4, MBNL1, FASTKD2, CHD9, RCOR3, BTBD8, TBCD, ZC3H8, TXLNB, TNNT3, NOX4, SLC9D1, LTBP1, ITGB1, ETS2, HDAC9, L3MBTL3, ATRX, FBXW7, CACNB2, SLC25A46, BBS5, ITPR1, MBTD1, DENND1B, UTP25, NDC1, SPPL3, SCLT1, PPIP5K2, KCTD9, DMTF1, SART3, ERO1B, TRNAU1AP, KATNIP, UBXN7, ADGRV1, LETMD1, TANC1, VPS50, PCSK7, PRKAA2, PAK2, AMBRA1, SKIC3, CREBRF, ARL8B, PKN3, ANKRD33B, MB, SLC7A2, FANCL, ABL1, STAU2, ABCA5, DCAF17, SOX5, CAAP1, RABEP1, PREX2, ZCCHC17, NUCKS1, IL17RD, SPRTN, TTBK2, TRPC1, KAT7, FAM13B, PPP6R3, FSIP1, JAK2, GBE1, INPP5F, SENP7, NR3C1, MLLT10, GXYLT1, ARHGAP29, NFATC2, GFPT1, FKBP5, MRPS9, CLSTN1, RAPGEF1, STAC, RCBTB1, MAN2A1, NIPBL, MBTPS2, PTBP3, SAMHD1, TTC23, ZDHHC17, ANKRD44, GLRX3, USP13, BRWD1, SLC4A7, SETD5, ZC3H11A, PLEKHA5, XRCC4, TTN, ABCG2, BLTP3B, CCP110, ITGA8, UBXN4, PUM3, VIRMA, DOCK1, COIL, CLASP2, FTO, RNF216, PUM2, EFTUD2, NSUN6, HEATR1, COG3, RIF1, PXK, UTP18, ANKRD46, MTMR2, POLR3E, ADAMTS20, MRPS25, MYO1E, KAT2B, ZC3HC1, DYM, PBRM1, DENND5A, MYH10, RELCH, SDCCAG8, CLCN1, LPL, INO80, TBC1D14, DHRS7, TANK, DCP2, MORC3, PALLD, MED6, NRCAM, CAMSAP1, SLC6A6, GLI3, MTFR1L, TACC2, SPRED2, RAB21, USP37, KIAA0586, HELZ, ABHD10, DOCK8, PRKRA, SLTM, RNF150, RFX7, DMXL1, KDM5C, RBM39, DCAF5, AIDA, SHROOM4, KIF13A, USP3, PHKA1, TNRC6A, ROCK2, PARP8, ITCH, CDYL, P3H1, TMTC3, USP33, ADCY2, CNTLN, SLC28A1, ITGA7, PDE8A, TBC1D19, ATE1, TEX9, FCHSD2, CEP162, GOLGB1, UBR1, ACADL, TOMM70, TRRAP, SRPK1, HERC1, DYNC1LI1, SLC16A10, CEMIP2, TM2D1, WDR48, TGFBRAP1, PAQR3, BRD2, CEP63, MAPK8, RABEPK, SRSF11, RAF1, PLCB4, AGTPBP1, GPC3, CAP2, TOR1B, RASA2, CAT, GADL1, HUWE1, RGS3, ZMYM1, ORC2, GRSF1, TLK2, NBAS, ZNF385B, PDE5A, MYSM1, APP, FNIP2, CARNMT1, CLPX, LARP1B, IFRD1, ROR1, VEGFC, EPS15, ASB18, RNF130, CEP85L, DHX15, CDK13, FMNL2, HSF2, NECTIN3, UFL1, ADGRE5, NUDCD1, SLC25A27, DBT, CLIP4, ATM, EXOC6B, SMAD4, RUFY3, IFT80, KIAA0319L, EFNB2, PDPK1, TNS1, VRK2, MYO10, ATXN10, UBR5, KCTD10, XPO5, RABGAP1, NAF1, ATXN2, DIS3, DDI2, MNAT1, SNX2, NAA50, ATRN, RHOBTB3, PRRC2B, LIMCH1, PIK3CB, RPAP2, DUSP10, TNS3, PCM1, RSBN1, AEBP2, ITPR2, KANSL3, PTK2, ZC3H7A, TXNL1, TMEM131, PLEKHA1, SEC63, SLC25A24, EIF4E3, BRCC3, SECISBP2L, MRS2, MAP3K4, ARID1B, VASH2, ERC1, CCDC68, PTPRM, KDM5A, MBD2, TNPO3, CD34, CHN1, STK10, TGFB2, EP400, CCDC30, IPO11, MYO6, PLD1, DIS3L, TGFBR3, AXIN1, CNOT6L, DAG1, RAB12, EFEMP1, SANBR, HMBOX1, CD109, DNMT1, NSD2, RIPK2, ASAH1, C5orf22, RPAP3, INSR, CEP295, BCLAF3, FOXJ3, LEMD3, PANK3, IPMK, PICALM, CDK5RAP2, POFUT3, CBLB, ZNF148, NEXN, EIF3M, ARHGAP5, XRN2, RPS6KA6, CREB3L2, UQCC1, C7, WDR76, RSU1, DMXL2, FGF2, CTSO, PCMTD1, UGGT1, NUP98, SLC25A16, ZDHHC20, LAMA4, DNAJC27, ANKIB1, JAM2, MCF2L2, DNAI7, SETD3, CDK19, OTUD4, LCA5L, SLCO5A1, WNK1, USP40, ANK3, BDH2, OXR1, PDK3, UBE2Q2, PPP1R12A, ATP2A1, CDH6, EPB41L4A, RANBP10, PANK2, AKIRIN2, SPIRE1, EVI5, PPP3CA, IST1, UBE4B, ATP11C, CTNNAL1, VDAC1, CEP95, FMC1-LUC7L2, PPT1, AASDH, SGIP1, RAB10, TXNDC11, IL33R, STXBP6, RBPJ, CDC73, TIPRL, LRIG1, GLT8D1, VPS41, VMP1, PIGF, SLC39A8, ERLIN1, FBXW11, CPLANE1, OTULINL, PAN3, FOLH1, BMP5, SMCHD1, PNPT1, PLPP1, PTPN14, CCPG1, STK39, GABPB1, KDM5B, BIRC6, LUZP1, PTPA, ARHGAP28, TBC1D22B, ARL14EP, MYBPC2, NGLY1, ENAH, PHACTR2, CADM1, ECHDC1, IPO8, RHBDD1, TM9SF3, USP10, NNT, DLG1, NKTR, MAP4, GALK2, TUT7, ZC3H6, UPF2, ORC6, FBXO31, RBMS1, INTS2, LAMC1, API5, TXNRD2, OTOGL, XPR1, SMAD9, PCBP2, PTBP2, SUDS3, SPARCL1, LIX1L, CYYR1, RAB28, VDAC2, ERBIN, SCP2, ARMC8, HCFC2, PMS2, DCLK2, BAG1, PARN, TCAIM, CNOT1, UBE2D1, PLCB1, GSPT1, ASB15, CDK17, APBB2, ARHGEF28, ECHDC3, REV1, PLXNC1, RAB11A, HIF1A, ADAM19, POGZ, RUNX1, XPA, LRRFIP1, ZNRF1, CDH7, QSER1, MCTP1, NRAP, ATF7IP, MFN1, ABCE1, NUCB1, ZDHHC3, NVL, PLSCR4, SH3RF2, EYA3, HELB, CUTC, TPRG1, NBN, THADA, CERT1, CACNA2D1, REV3L, DYSF, CCDC15, ZNF292, CEP112, SERINC5, RALB, CFLAR, IBTK, PECAM1, MYBPC1, ARHGAP32, ARFGEF2, UBE3A, TMOD3, EIF3E, TMEM184C, GLYR1, RAB3GAP1, FGD5, NCOA3, PREX1, PPP2R5A, LMO7, LRSAM1, FRA10AC1, MICU3, CCDC66, USO1, ATF1, MYOF, SCAF8, FRY, FGD6, GPD2, DLGAP4, CWC27, CHSY1, ITGB4, P4HA1, MTUS1, ZC3H12C, HDGFL3, NEDD1, ADAMTS12, GARRE1, KIF3B, GATAD2A, EHMT1, CDC6, ASB4, USP4, UBE3C, ANO10, OPHN1, VPS13C, P4HA2, KDM2A, HERPUD2, KIAA0408, PIK3CA, FAM228B, OBSCN, MRPS31, B3GLCT, ATP8A1, GFOD2, SOX6, PANK1, SFMBT2, CASP8, RGL1, NSD3, ERAP1, OBI1, RNF13, LEO1, NAA16, GNPTAB, ATP8B1, COPS8, ZNF236, BOLL, ST3GAL6, DYRK1A, COPS4, COG7, ZMYND11, LRRC69, PSMD11, DAPK2, TACC1, ELK3, NIN, MYOZ2, ZNF462, TEAD1, GALNT1, RAB5C, OGDH, MAGI1, HPS3, IMMP1L, TM9SF4, ERG, IARS2, YME1L1, ATG4C, CPNE1, RYK, ITGA1, VPS37A, PLXDC2, WDR41, IFI44, IGDCC4, ZNF618, ETS1, PCCA, UTP20, CDKL2, PRKCE, THUMPD3, CACHD1, ZFYVE16, COL15A1, CKAP5, CMYA5, FAM13C, PLCG2, USP31, INPP5B, TMEM106B, TTC3, UBR3, RMND5A, PLXNA2, ATP9A, LNPEP, ACVR2A, ABLIM1, LARP4, MIER1, MGAT4A, KLHDC1, PDE3A, EEFSEC, SPTLC3, KRR1, UBTD2, ATP2B1, B3GALNT2, RPRD2, RAB1A, STAU1, PDE1C, NFX1, ANO5, EPHX1, RBPMS, CDC23, FAM117B, CRIM1, PTPRB, GMPS, YES1, INO80D, ANK2, ITPKC, RAB23, NCOA1, ING3, RPS6KA5, SCAMP1, ABCC9, WASL, EPRS1, NCK1, ZC4H2, SUCO, PLEKHA3, MAP4K5, PARD3, DENND4C, SWT1, POLI, ZBTB44, SORT1, SMG7, NMT2, C6orf89, NCAPD3, CSGALNACT2, ABCB10, CASP8AP2, COBLL1, RIPK1, MITD1, ZNF248, DTNA, IL27RA, MTFR1, DCAF1, ACTN2, GFRA1, TAX1BP1, OXCT1, TEKT3, SESN3, STAT5B, CCDC62, CCDC191, MICAL3, AQR, EHBP1, SNW1, ITFG1, GALNT12, IFT74, FSD1L, AGPS, RHEB, MSH3, DNM1L, UQCRC2, NAPEPLD, AKAP7, STOM, SECISBP2, CEP43, DOCK9, UGDH, PCNT, SYNJ1, ASPH, EMC2, STAM2, CCDC93, SLF2, CHM, SMC6, ADAMTS9, STAMBPL1, CSNK1G3, RUFY2, MYCBP2, MBIP, PTPN4, BBS9, MYO1B, CHORDC1, CNIH4, USP39, PALM, CXorf38, RSBN1L, SYDE2, COP1, WDFY3, NPAT, UCK1, ADAMTS5, CWF19L2, TRAK1, FBXL2, DAB2, FGD4, RREB1, FOXJ2, PHKB, TNRC6B, TFRC, ARCN1, WDR11, PLCL2, NDFIP2, PIK3R1, RABGGTB, CDK20, TRDMT1, TRMT11, RALGAPA1, CEP76, PPP1R13B, PTPN11, MAST4, TDRD7, SNX1, TRPM7, ATP6V1A, FBXO32, GPBP1, KDM6A, ADAM17, MFSD11, KAT6A, FH, CPSF6, TLN2, ATRNL1, GFM2, GKAP1, CLCN6, UBA5, ATL3, RASAL2, WAC, TSPAN3, SLF1, SORBS1, IQGAP1, CTPS2, NADK2, INTS4, STRN3, WHAMM, PALS1, BCL2L13, SETX, CCNT1, SYNE2, BIRC3, KALRN, BRD1, RFC1, AGO3, FANCM, MAP3K5, CHD1, ZMYM6, MGA, TUT4, CLIP1, KIFAP3, SRBD1, MAP3K21, SMPDL3A, LRMDA, RNF115

Column: Table3.XLSX-Table_S3-Unnamed_2
Caption: Click here for additional data file
Genes (40): HSPA6, SLC4A1AP, C1QTNF7, SOS1, ZDHHC20, ZNF536, FN1, FRYL, EFHB, SFSWAP, GPHN, ASAH1, EPB41, EXOC6, PAFAH2, LPCAT3, LMLN, TFPI, PTCH1, EXOC2, ACACB, NOS1, SRC, NMRK2, LGR4, PITX3, MYL3, ATP6V0A1, FBXL5, MIER1, AGTPBP1, MTSS1, CLNK, SLC16A6, ZC3H6, STXBP5L, MTERF4, MECOM, GNE, RGS3
